Source: Rummagene, which extracts columns of genes from supplementary tables. Genes are given as human symbols even where the study used another organism, and not in the table's order.

Genes (10): C2 C3 C4A C5 C6 C7 C9 HMX1 HSPB8 RLN2
Column: marinedrugs-13-04556-s001.docx-0-Atom; marinedrugs-13-04556-s001.docx-1-Atom
Caption: Click here for additional data file

Paper: PMC4515633
